Paper: PMC12790748
Gene lists read by software from the paper's tables and supplementary files (Rummagene). Names were converted to human gene symbols, whatever the organism studied; row order is not kept.

Column: mmc1.pdf-0-MCC; mmc2.pdf-3-MCC
Genes (10): AKT1 BCL2L1 CTNNB1 EGFR ERBB2 ESR1 GSK3B JUN STAT3 TP53

Column: mmc1.pdf-0-EPC; mmc1.pdf-0-Degree; mmc1.pdf-0-MNC; mmc1.pdf-0-Closeness; mmc2.pdf-3-EPC; and 3 more
Genes (10): AKT1 CTNNB1 EGFR EP300 ESR1 GSK3B HSP90AB1 JUN STAT3 TP53
